Paper: PMC9288051 (part 2 of 6)
Source: Rummagene, which extracts columns of genes from supplementary tables. Genes are given as human symbols even where the study used another organism, and not in the table's order.

Column: 13046_2022_2428_MOESM12_ESM.xlsx-common-common_genes_bound_by_LYL1_at_its_promoter_regions_in_AML_cell_line_NB4_HL-60_and_Kasumi-1
Genes (327): TK2 TYROBP DHRS7 MGRN1 SH3BP1 CD300A ZC3H12A PNRC2 ARHGAP4 PLPP3 CBFA2T3 DENND3 CORO1A ABCA2 ATP13A2 CHD9 PPIAL4D INSC ASCC2 NCOR2 SPDYE14 XYLT1 PPM1F ATXN7 FNTB PLEC SLFN12L LYVE1 PPP2R5C ALAS1 LIMS1 GYPC IGF1R DYSF ACSL3 ANPEP GHDC ANKRD44 OPTN NLRP3 ITGA4 CXorf65 RHEX HNRNPM USP3 MEF2C FCGR2A SIRPB2 TRAK1 DAGLB CPXM1 PPCDC TMCC1 MYH9 SMAD3 SCAMP2 RARA TM6SF1 ADGRE1 ADGB SIGLECL1 PTPRE MCF2L2 ARHGEF18 EFHD2 RNF149 STYK1 USP15 MIDEAS BIN1 KLRK1 GRK2 FMNL1 BCL3 RAB37 RGL4 LRCH1 ZAR1L M1AP MYO1G COL15A1 SLC51A DUS2 BPI TTC38 LMNA LAMB3 LAT2 TSPAN18 DNAH14 IKBKE DYRK1A SRBD1 CD244 ARRDC1 WT1 FGGY MGLL TMEM94 GSG1 LST1 SLA SLC22A16 KMT2E FGL1 LAPTM5 TBCD RTN4 ADCY7 DOK3 MZB1 KCNN4 FBXO38 TIPARP DENND4B QPRT CYTH4 HECW2 PRMT7 NLRC5 PPIAL4F METTL8 HCST ARL5C NUP210L LMO2 GNG2 NUDT5 F2RL3 ADAM8 CAP1 PLXND1 RBMS2 ZC3H4 C1QTNF4 POLR1A EMILIN1 PPIAL4C ZNF821 TFEB MOB3A MYEOV ARHGEF2 TMEM72 UBA7 JADE2 NINJ2 NHERF1 CD276 ERLIN1 APBB1IP ACOT11 ST3GAL1 TBPL1 ARSG EDDM13 PPP1R27 CALR FGFR1 PTGDR PLA2G15 ZNF792 LAIR1 C2orf42 SMG6 IL18RAP MAD1L1 PLD3 ACOX2 IGFBP7 COX7A2L RCSD1 ATP6V0A1 VSIR CELF2 PPFIBP2 MAP1LC3B2 TREML2 TTC7B EEPD1 ZNF107 MRPL34 CDC42EP3 MFAP4 ADD3 PLEK GCNT1 RAB27A UBE2V1 LGALS12 CCDC136 H6PD TSNARE1 ITPKA TRPM2 AUNIP KAZALD1 ZMIZ1 SRSF10 ADORA2A ADGRE5 NIBAN3 PPIAL4A PIK3R1 SUN2 CHST12 CTNNBIP1 CDCA7 MYB MS4A3 CREB3L2 IL1RAP SIDT1 PRDM7 ARHGAP22 MYO18A LYL1 SIPA1 USP6NL TRIM38 GPN3 LPXN ZNF595 LUZP1 SLC25A37 IPCEF1 OLIG1 NUDT7 NCOA3 FIGNL2 P2RX1 ESYT1 MIS18BP1 CHSY1 FCGRT SIN3B STOM LAX1 GMFG VGLL4 COXFA4 GNB5 MOB1A INPP5D TRAF3IP3 RASSF1 PLCL2 PLEKHA7 PPIAL4G RAB24 CCM2 FCGR1A LHFPL2 CCND3 DGKZ MS4A7 RPS6KA1 CD53 PIK3CG RGS18 RIN3 TPM4 AIM2 STX1A PRKCD RBPJ ARHGAP25 CD82 SIK3 PTCH1 TG PHF19 APBB2 C1orf105 PPP1R18 CUEDC1 INTS8 NDRG1 SLC17A9 GPT2 PITPNM2 IFNLR1 LRMDA ATG13 CAT METTL9 TACC1 PFKFB3 PRAM1 SAG XRCC1 SEMA4D KCTD5 SPDYE10 TFAP2E GPN1 GAS7 CNIH4 TP53BP2 PPIAL4H F10 SPECC1 HHEX VPS53 SERPINA1 SLC38A12 KCNAB2 TMIE TOX2 ARID5A TSPAN16 TRABD ACAD10 FOXK2 CDC42SE2 AGTRAP FGR RNF144A ITGB2 HPCAL1 CEP63 PIK3CB FHL3 P4HA2 RXRA GNA15 NFE2

Column: 13046_2022_2428_MOESM4_ESM.xlsx-Super_enhancers_in_AML1-OVERLAP_GENES
Caption: analysis in 11 AML samples (Table 1 and Supplementary Table 1). In this study NB**4**  Additional file 4: Supplementary Table 4. Super-enhancers identified in each of the 11 AML samples
Genes (123): PHF2 CCDC97 GSE1 MACF1 NRROS ANP32B MAMLD1 BCL3 CPT1A CTSD PHF12 CTBP2 NFATC1 FLNA GNAS NFIX BCL11A MNT RNF220 SSBP4 CSNK1G2 SKIDA1 ZBED4 SOBP MAP3K1 PLXND1 SPI1 TSC22D2 ACTB DNAJB12 IFT140 TTYH3 GPBP1 SH3BP2 PTMA BAZ1A SQSTM1 OAZ1 PLXNC1 ACSF3 MKNK2 DOT1L RNPEPL1 SH2B3 ARID1A ARID3A FBRSL1 TRABD DNMT3A GAD1 FAM78A BCOR ITPKB RALGDS MEIS2 CDK6 GPR132 NBPF11 MED29 DAZAP1 UBTF TAL1 DNAJB6 PTBP1 NCOR2 HSPG2 ZMIZ1 PRDM16 GRAMD4 ZNF521 SLC45A4 PTPN6 ITGB2 APOLD1 ZBTB7B IRX3 ACTG1 GFI1B FBXL20 FOXP1 GFI1 ARHGAP22 NBDY FRMD8 GRK2 BCL7A PPP1R9B STK11 DNAAF2 RFX1 HIVEP2 MEX3B CTDSP2 MYB RBM38 MAML3 ZC3H4 RUNX1 GATD3 LSP1 CDK2AP1 EGFL7 GNAI2 KDM6B RIN3 IRX1 EGLN1 RAI1 ADCY7 IQSEC1 MAPK8IP3 CERK MIDN IGF2BP3 ANP32A SOX4 ZEB2 AKNA VASP PIEZO1 FMNL1 CXXC5 SMARCA2

Column: 13046_2022_2428_MOESM4_ESM.xlsx-Super_enhancers_in_AML1-CLOSEST_GENE
Caption: analysis in 11 AML samples (Table 1 and Supplementary Table 1). In this study NB**4**  Additional file 4: Supplementary Table 4. Super-enhancers identified in each of the 11 AML samples
Genes (202): MAN2A2 DNAAF2 GNA12 ZBED4 FMNL1 H1-8 CPEB2 MEIS2 IRX1 GSE1 NFATC1 HOXB8 DNAJB6 DOT1L CTDSP2 ANP32B SQSTM1 TRABD GNAI2 MAML3 FLNA INTS1 RNPEPL1 GRAMD4 HOXA9 NR4A2 TAL1 ZNF429 RBM38 APBA2 BCL7A SH3BP2 NCLN NBPF9 TEX44 PTBP1 AKNA SLC16A3 KLHL21 ARHGAP22 CPT1A ADCY7 STK11 GOLGA8B FBRSL1 CXXC5 EGFL7 GFI1 MNT HOXB7 ARID1A MLLT6 MACF1 UQCRH H3C14 VASP ZBTB7B OAZ1 ARID3A TSC22D2 DAZAP1 GPR132 RUNX1 RAI1 HOXA6 PLXNC1 ITGB2 GPBP1 CHST13 ZBTB7A RIPK1 ABHD15 RARA SPEN BAZ1A PTMA ANP32A ADAM8 LGMN TMEM270 IFITM3 C10orf105 MEPCE CTSD UBTF LYL1 CERK KLF16 KMT2D CBFA2T3 TRAPPC3 MAPK8IP3 SH2B3 ACTG1 SLC45A4 CTBP2 VARS1 TNRC18 RASGRP2 FAM78A MYB EHBP1L1 ZNF217 RFX1 BCL9L GNAS MEX3B IER2 RNF220 CIMAP1B ZMIZ1 CDK2AP1 LFNG NME3 ZFP36L2 TBCC ZFP36 BID NRROS BCL11A SPPL2B PPP1R9B GFI1B ZNF521 RALGDS EGLN2 SKIDA1 PWWP2B CDKN2C SSBP4 ZC3H4 CCDC97 PIEZO1 HIVEP2 CARD19 CD7 LIMD2 GAD1 EGLN1 KDM6B IRX3 PHF2 FLI1 FOXP1 NFIX DNAJB12 DNMT3A BCL3 TNFRSF1A METTL2B SNAI3 TTYH3 UTRN HMGA2 TBX2 FAAP20 ITPKB PRDM16 IQSEC1 DAP3 PNMA1 MKNK2 HOXA7 AZIN1 IRX5 PLEC FBXL20 SOX4 SPI1 LSP1 ACSF3 MAP3K1 MIDN CNN2 GNA15 SOBP SLCO4A1 NBPF11 IGF1R MAGIX CTDSP1 IFT140 ARID1B GATD3 PHF12 HSPG2 BCOR IGF2BP3 NCOR2 PIM3 CSNK1G2 CDK6 APOLD1 PLXNB2 MAMLD1 TRIM8 ACTB ELF2 GIGYF1 ANKRD13D SMARCA2 ZNF750

Column: 13046_2022_2428_MOESM4_ESM.xlsx-Super_enhancers_in_AML2-OVERLAP_GENES
Caption: analysis in 11 AML samples (Table 1 and Supplementary Table 1). In this study NB**4**  Additional file 4: Supplementary Table 4. Super-enhancers identified in each of the 11 AML samples
Genes (393): TOB2 ADGRE5 MIDN STK40 ZBTB7A MYO18A MAP2K3 MACF1 CELF2 MAP3K1 DHX34 SQOR CNOT6L TIMP2 ABHD2 DLGAP1 CAPG ARAP1 C16orf54 OSBPL3 MSI2 RIPOR2 RHEX DUSP1 UBAC2 UBASH3B LIMS1 VAC14 PPTC7 RASA3 LAPTM4A MYH9 RFX2 HDAC7 ST3GAL3 CABIN1 CCDC69 GMFG EGFL7 PLB1 BAZ1A RAB27A IER2 FOXN3 TKT BSPRY DUSP2 ZFP36L2 UPB1 PAN3 KDM5B RREB1 EPS15L1 SGTA STARD13 CLEC5A ATP6V0C CAPRIN1 WIPF1 NUCB2 FHL3 LRRFIP1 UHRF1 NT5E HECW2 EXD3 NR4A2 RHBDF2 LMO2 SRGN SMIM3 ARHGAP18 ZNF217 MS4A7 CCDC88C SAMSN1 MAML3 ZNF521 HIPK2 APOBR UBALD2 EEF1A1 PIK3R1 TXN2 TNRC18 GAS7 RARA GNAI2 ZNRF1 ANTXR2 TK2 MTSS1 DEDD2 SH2B3 LRRC37A3 LARP1 DUSP10 SH3BP2 PECAM1 PIK3IP1 CYTH1 PTGER2 PTPN6 AGO2 SLC38A1 MCL1 RPL21 SSBP4 KLF6 E2F3 RCSD1 CYTH4 PLEKHA2 ARID1A SORL1 RAB20 VAMP2 BCAS1 COTL1 MCM5 PKM ZDHHC7 TNS3 DPEP2 MPO MXD1 ANP32B SLC2A1 HDAC4 TNK2 FOXK2 ARHGDIB LHFPL2 MAFK RASSF5 KCNN4 RPTOR ELF1 STK24 DTNB ZFP36L1 BCL11A ARHGAP25 NEK6 RHOG BABAM2 MORN3 ZC3H4 P2RX1 SLC9D1 RIN3 INPP5D MYO1G CIITA LCP1 SLX4IP ANKS1A MBD6 CERK ZBED4 RBPJ ST3GAL1 RALGDS SKIDA1 VMP1 UPP1 PTPN7 PRAM1 SPRY2 ADARB2 DENND4B SMAP2 FAM78A NADK LSM4 NSMCE1 LIMK2 ALCAM CXXC5 USPL1 IRF2 TMSB4X UCK2 KCNK5 MEF2C GRK2 MAP1LC3B2 HNRNPU LIMD1 SMARCA2 CNST PTPRJ TOM1 ADD3 PROM1 CIC MNT GNA12 ARID3A TDRD9 GGT1 OSM SPIDR NUMB GRAMD4 CMIP CD44 ACTN4 DYRK1A SP3 PTMA OTUD4 RFX3 RNF149 FCHSD2 TLE4 TPM4 S100P RUNX2 MYO1F SLC6A6 MN1 STARD8 PNRC1 PTPRE SH2D6 PLXND1 MACROH2A1 BAALC DENND5A BAHCC1 ESYT2 ARHGAP22 CD34 DENND10 GSE1 CD58 SPI1 ADGRG3 ZNF608 WBP4 BANP PIEZO1 LRCH1 TBC1D1 HDC ARHGEF7 AKAP13 ATXN7L1 LDLR HSH2D AKNA BIK SOX4 PRKCB GNA15 MTIF3 DNAJB1 FAM117A CASS4 SIPA1L3 BCL3 RTN4R BAK1 ST3GAL2 MEF2D HNRNPUL1 GRB2 GFI1 BAX HIP1 TCF7L2 XBP1 CD300LB ATG16L2 SULF2 CCDC57 PDE4B CD74 LCP2 ZMIZ1 ST18 MCTP2 ZC3HAV1 RFX1 PTK2B ARHGEF2 MTURN COQ8A PSMA6 VPS37B AFAP1 KDM6B SDE2 KIAA0930 BICD2 PRP4K HIVEP3 IRF2BP2 HK2 KLF7 FUT4 IL6R RNF220 ANP32A SPTBN1 NFATC1 TBC1D2B ERG ZNF445 RGCC NFE2 PXK UBE2J1 BCL6 FMNL1 SP100 U2AF2 SIGLEC9 CACNA2D4 FRAT1 ANKRD28 IQSEC1 GATD3 HDGF ST8SIA4 HPCAL1 CD83 PTGER4 GPR132 TRIO TNFAIP8 INPPL1 ARID1B TRABD BCR DOCK8 DIPK1B POU2F1 NCK2 TGFBR2 PTP4A1 USP4 OGDH CLCN7 ANKRD11 SORCS2 HIVEP2 ZBTB16 ARHGAP9 PARVG CD69 RUNX1 SPN INPP5A CDCA4 TGIF1 ETV6 RAC2 PACSIN2 RNF44 ITPKB FOXP1 PIP5K1C CHST11 LDLRAD4 MLLT1 ECPAS PAG1 PGS1 SMAD3 CMTM7 SKI ACSF3 KLF9 DAD1 DENND3 MBP LRRC8A GLIPR2 PRKCH TTC7A GSG1 ZMYND8 SSH2 RAMP1 SCUBE1 CDK6 FOXO3 CYTIP DNMT3A CDKN2C LPIN2

Column: 13046_2022_2428_MOESM4_ESM.xlsx-Super_enhancers_in_AML2-CLOSEST_GENE
Caption: analysis in 11 AML samples (Table 1 and Supplementary Table 1). In this study NB**4**  Additional file 4: Supplementary Table 4. Super-enhancers identified in each of the 11 AML samples
Genes (539): CXCR4 C16orf54 DNAJC5B PSMA6 SAMSN1 TMIGD3 P2RY2 HK2 LIMS1 RFX1 KDM5B IQSEC1 XCR1 FKBP5 CYTIP FUT4 IL6R TBC1D2B PIEZO1 MAP3K1 LRRC37A3 CAPG CD9 ANTXR2 ZBTB17 CASS4 SLC38A1 PTGER4 FCHSD2 KDM6B ZFP36L2 GPBP1L1 RAC2 ATG16L2 SUCNR1 LRRFIP1 ARAP1 FTH1 CD83 CXXC5 TOB1 TRAPPC3 MYO18A NFX1 FAM117A LARP1 COMT CCDC97 ATP6V0C RFX3 DTNB DYRK1A GRAMD4 CLEC2L PIK3R1 ZBED4 C6orf62 AZIN1 GSG1 RARA INPP5D CYTH4 CUX1 SERTAD1 GPR183 NCK2 UPB1 UPP1 ZMYND8 COL14A1 AGO2 ZNF217 KLF11 TXN2 HLX CCDC69 ESYT2 ARHGAP9 TLE4 ZC3HAV1 RCSD1 PTMA SQSTM1 LBR BSPRY PECAM1 CDK6 MAGIX OTUD4 SMIM3 CIMAP1B USPL1 MBP OSBPL3 CD34 TMEM127 RIN3 MYO1F HVCN1 ZDHHC7 SPI1 UHRF1 RUNX2 FOXO3 BCL6 RC3H1 PRP4K TK2 EGFL7 ZFP36L1 MACROH2A1 KCNN4 INSR LRRC41 ICAM2 ZC3H3 RHOG PROC COTL1 BANP MAP2K3 ULK4 NADK GATD3 RFX2 RGL4 LDLR PTP4A3 BIK CALM1 TNFSF8 HSH2D AP3M2 DOCK8 ACKR3 UCN3 IRF2 TLR2 BCL2L14 PKM MAP1LC3B2 PROM1 DUSP10 KLF9 PRDM8 LSM4 ARHGEF7 CD300LB ANPEP GSE1 AKAP13 CYTH1 DUSP2 AKAP8 RASA3 MYO19 CERK ST8SIA4 NUMB TTLL12 ADORA2A RGCC HNRNPU PPIF CCND2 OGDH LRTM2 PXK TAGLN2 PTPN6 METTL2B UBASH3B TGFBR2 SLCO4A1 DENND3 FOXN3 UBALD2 NINJ1 NT5E DNAJB1 ARHGDIB LIMK2 BAK1 ARID3A CRB2 DENND10 MYH9 SIGLEC9 SGTA ZNF48 DNAJB6 SUSD2 SULF2 EMP3 MAFK ZFP36 NFE2 DENND4B CLCN7 PIK3IP1 ITPKB PLXND1 HLA-DRB3 CDKN1B CD69 SH2B3 SPTBN1 WSB1 PIP5K1C BCL3 SMARCA2 TCP11 CROCC TXLNB FAM133B VPS37B ENSA ARHGEF2 TNFAIP8 CTDSP1 MYO1G ACSF3 DNMT3A PNKD ACTN4 CCDC88C CACTIN RHBDF2 PPTC7 LRCH1 PPM1M MTIF3 OSM STAT5A HPCAL1 RASGEF1B NAB2 PLXNB2 FOXP1 TM9SF2 ARHGAP18 ZBTB16 COQ8A WDR45B GMFG AKNA AMN1 SLC6A6 TYROBP GNA15 PTP4A2 INHBC TMEM230 TMSB4X SLC2A3 CDCA4 PDE4B MEF2C LAPTM4A B2M TDRD9 PALM2AKAP2 KIAA0930 ELF2 EVI2B RFLNB CLEC5A SH3BP2 FHL3 PGS1 DPEP2 MPO HDAC7 USP4 SKIDA1 S100P TNS3 IRF2BP2 ARHGAP25 PTPRJ SLA CNOT6L RNF44 TMEM140 TMBIM1 ECPAS CEP170 FRAT1 ALCAM CAPRIN1 CSGALNACT2 TBCC HDC ARHGAP1 PTP4A1 PTGER2 INPP5A MORN3 LGMN GFI1 PTTG2 TNK2 APOBR CMTM7 KLF2 U2AF2 TNFRSF1A SP3 ANKDD1A PTK2B SASH3 HIVEP3 MN1 KRAS DHX34 DIPK1B INHBA MICAL2 NRARP GLIPR2 RAMP1 ANP32A MCTP2 FAM9C HDGF TKT SERPINB1 SDE2 MCL1 PHYHD1 FOSB HOMER3 SH2D6 TOB2 LYN CIC FBRSL1 POU2F1 PACSIN2 GNA12 DARS1 EPS15L1 RPS6KL1 STK40 GNAI2 LCP2 ARRDC2 ANKRD28 KLF7 BCL11A KRT80 NFATC1 MCFD2 PTPN7 TOM1 BAZ1A PCBP1 CHSY1 NR4A2 ADGRE5 CFAP126 LMO2 C1orf174 GPR18 PIM3 KCNK5 E2F3 AVPR1B CD74 CNST SMAP2 EYA3 CCDC57 MBOAT7 SPIDR PTPRE ZNF846 CEP295NL MZB1 HEXIM1 SPN ZNF608 NEK6 ERG BCL2 GAS7 ANKRD13D ATXN7L1 NUDT4B WIPF1 THEMIS2 ST3GAL2 MLLT1 ZC3H4 STK24 TMEM129 TEF CCL3L3 FMNL1 BMP10 PRKCB TEX44 GPR68 TGIF1 MEF2D MAPKAPK3 SRGN SORL1 BID LATS2 FOSL2 PCMTD1 CRYGS TRABD PARVG CRTAM GGT1 RAB27A DENND5A RALGDS VAMP5 TRIO RUNX1 PICALM SQOR CIITA IER2 NFKBIA IL10RA ANP32B SOX4 SLC25A45 ANKRD11 UBE2J1 LYST ST3GAL1 SPEN EEF1A1 PRAM1 LYL1 MAML3 GPCPD1 BCL9L ORAI2 CHRAC1 CD44 UCK2 MIDN LONRF1 KLF6 KDM4C VWF CELF2 RREB1 MACF1 CMIP STARD8 SLC25A19 ELF1 SAXO6 NUCB2 MNT MS4A7 KMT2D INPPL1 BTBD19 ZBTB7A INTS1 ASPRV1 PLB1 SP100 MTSS1 TIMP2 KLF3 SLC9D1 XBP1 RNF149 RBPJ ZNF521 PABPN1 SMAD3 BAX RASSF5 TCF7L2 DUSP1 TSC22D1 ARHGAP22 SIPA1L3 BICD2 SH3BGRL3 ASH1L IGLL5 ARID5A RNF220 MCM5 CEBPD ZNF445 SPRY2 STARD13 JARID2 PDLIM7 SSH2 WBP4 MBD6 IFNGR2 TPM4 ABHD2 HMGA1 MTURN SSBP4 TNRC18 DAD1 NMUR1 FAM78A VAMP2 RIPOR2 CSNK1D PAG1 GPR132 DRC7 HTRA4 NFKBID CRIP2 PNRC1 MED4 ARID1A SKI CDKN2C DEDD2 PILRA HIVEP2 BCR SLX4IP P2RX1 LCP1 LDHD VEGFA ETV6 KDM8

Column: 13046_2022_2428_MOESM4_ESM.xlsx-Super_enhancers_in_AML3-OVERLAP_GENES
Caption: analysis in 11 AML samples (Table 1 and Supplementary Table 1). In this study NB**4**  Additional file 4: Supplementary Table 4. Super-enhancers identified in each of the 11 AML samples
Genes (246): ZNF217 UBXN11 GNA12 BAHCC1 TLE4 INPP5A DPEP2 RAI1 RREB1 ZNRF1 TNK2 MIDEAS CLK1 MEF2D SQSTM1 CD244 RALGDS WIPF1 SH2B3 BCL11A GRK6 ZNF445 LRRFIP1 TK2 RBM38 CYTH1 MED29 LAPTM4A EMID1 ANKS1A GLIPR2 CAPZB NFX1 ATG16L2 IGF1R MKNK2 FAM117A ZMYND8 DNMT3A FBXL5 ETS2 CAPRIN1 JARID2 GALNT2 MGLL PTPN6 GNAI2 BCR HNRNPUL1 ERG RELT ARID1A CHD4 CHST11 RERE ARRB1 WRNIP1 CIC PRDM16 ARHGEF2 NR6A1 ACTN4 UBALD2 GMDS SSH2 AKNA SKIDA1 HK2 IFNGR1 FOXO3 SLC45A4 FAM53B RNF220 MEIS1 GFI1 CASS4 OSM ST3GAL1 BCL3 RAC2 IRF2BP2 BAZ1A GPR132 PWWP2B CTSD NBDY FCHSD2 RCSD1 MYH9 VASP BANP CCDC69 SH3BP2 STK10 MYO9B C6orf62 ARHGAP25 ARHGAP22 CELF2 FOXP1 TMIGD3 PHF12 PPP3R1 PTGER4 IKZF1 PPP2R5C LITAF ADGRG1 EHMT1 IQSEC1 MACF1 SUSD6 RTN4R KDM6B SKI FAM78A COL23A1 FMNL1 CEBPA ZMIZ1 HDAC7 LARP1 NADK LSP1 RUNX1 TPM4 RNF44 TAGLN2 MBP LIMK2 KCNAB2 ZC3HAV1 GATAD2A COTL1 SP3 HSH2D NCK2 POU2F1 BCL6 FNBP1 KSR1 KCNK5 NRROS SPI1 TNRC18 PBX3 SOX4 ACSF3 MXD1 MACROH2A1 CCDC57 TXN2 CXXC5 APOBR ADGRE5 NFE2 PTPRE ZC3H4 PIEZO1 SERTAD1 DUSP1 PRKCH ABCC1 RFX1 TARP PPM1F ARHGAP9 TBC1D2B TTC34 ANP32B MTIF3 DGKZ PSMA6 SMAP2 P2RX1 EEF1A1 NFIX SPN HNRNPU SH2D3C MAP3K1 XBP1 CPT1A COQ8A PTK2B PIK3R5 SERTAD2 ATP8B4 FTO INPP5D DNAJB12 HIVEP1 CNOT6L FHL3 RIN3 CMIP ZBED4 PHLPP1 ABHD2 SLX4IP VPS37B FGD3 SMIM3 RAB11FIP1 LSM4 TNFRSF1B SEMA4D ADGRG3 CMTM7 MBD6 IRF2 HIP1 FLI1 PIM1 HIPK2 PRDM2 ZFP36L1 PTMA ANP32A HDGF IGF2BP2 S100P EHD1 SESN1 MYO18A LONRF1 TNFAIP8 GRK2 GRAMD4 RXRA PLXND1 TSC22D2 CD82 MIDN MSI2 MAP2K3 ETV6 PHF21A ARAP1 TRIM8 SLC6A6 RUNX2 ST3GAL2 HIVEP2 NINJ2 LAPTM5

Column: 13046_2022_2428_MOESM4_ESM.xlsx-Super_enhancers_in_AML3-CLOSEST_GENE
Caption: analysis in 11 AML samples (Table 1 and Supplementary Table 1). In this study NB**4**  Additional file 4: Supplementary Table 4. Super-enhancers identified in each of the 11 AML samples
Genes (329): NFX1 TCIRG1 GNAI2 PPP3R1 IQSEC1 DUSP1 UBALD2 BCL9L TBC1D2B LYL1 PIM1 CHST11 MSI2 TTC34 ISG20 XBP1 PTGER4 ARHGAP9 NFE2 HIVEP2 ZNF217 TRAPPC3 LRRC41 TPBGL PLXND1 CYRIA ASPRV1 CNOT6L GNA12 NR6A1 SPN ARID1B LRRFIP1 PPP2R5C ARID1A EHMT1 SESN1 CMTM7 LEPROTL1 DNAJB12 SLC45A4 HDGF ARHGAP22 ACTN4 RREB1 SSH2 CEBPA BANP NRROS KSR1 KDM6B ANP32A ZFP36L1 GRAMD4 FHL3 FAM78A GLIPR2 PHF21A LIMK2 TNK2 NINJ2 RFX1 LGMN CD7 CPEB2 FAM117A SERTAD1 PTPRE CCL3L3 TCP11 TACC3 COTL1 MYH9 TNRC18 CCDC57 RBM38 HOXA7 TAGLN2 TNFAIP8 ATG16L2 PDLIM7 MTIF3 RUNX2 GALNT2 BID H2AC6 GRK6 BAZ1A HIVEP1 CELF2 RERE TXNIP BCL6 TEF PNKD LSM4 LITAF IGF2BP2 ANKRD13D LAPTM4A SASH3 P2RX1 ZC3H4 COQ8A CDK6 CAPZB PIEZO1 MKNK2 ST3GAL2 SKI ZBED4 ADGRG1 HCST SATB1 ARHGAP25 CCDC97 MAP2K3 RAB11FIP1 APOBR MED4 PHF12 JUN GFI1 MEF2D SH2B3 CEP295NL MACF1 GNA15 B2M FCHSD2 RAB3D TMBIM1 IFNGR1 ST3GAL1 CROCC CD244 SOX4 WRNIP1 ARHGEF2 VPS37B IRF2 CARNS1 SELPLG IRF1 SH2D3C TRIM8 PPM1F RCSD1 PTK2B NBPF9 LSP1 S1PR4 ATP8B4 FBXL5 HSH2D HOMER3 C10orf105 ERG ANP32B GPBP1L1 ADGRE5 DNAJB6 SKIDA1 MACROH2A1 INPP5A MYO9B ZNF445 ZC3HAV1 IKZF1 IFITM3 SRSF5 FOXP1 PRAM1 ETV6 FMNL1 PLXNB2 ST3GAL4 PRDM16 PWWP2B PTPN6 KCNAB2 ZBTB7A ZMYND8 CD82 RAC2 WSB1 RARA CTSD SLCO4A1 SQSTM1 FTH1 TBCC OSM RUNX1 WIPF1 SRGN COL23A1 TXN2 SH3BP2 RXRA LONRF1 RAI1 SOCS2 RNF44 CARD19 CAPRIN1 CHD4 EAPP APOLD1 DAD1 HK2 FOXC1 BACC1 TSC22D2 RIN3 GSE1 NUDT4B GATA2 TLE4 RALGDS ABCC1 CYTH1 MZB1 CIC AKNA KCNK5 RNF220 CIMAP1B TPM4 MAP3K1 HNRNPU INPP5D RELT ABHD2 LDHD SPEN DPEP2 EMID1 NADK SEMA4D SERTAD2 FOXO3 SLA PPIF SNAI3 CASS4 DRC7 ZFP36 DGKZ IER2 BRD4 CHSY1 CISH PHLPP1 ZC3H3 DUSP2 INTS1 TERF2IP VASP ZNF429 TARP PRDM2 HOXB4 ADORA3 SLC6A6 POU2F1 NFIX PIK3R5 METTL2B S100P RGL4 EGFL7 BCR HDAC7 THEMIS2 GMDS CUX1 ACSF3 SMAP2 CDC42BPG NCK2 SPI1 ETS2 MBD6 ADAM8 ZFP36L2 BCL3 ARAP1 TNFRSF1B TK2 AZIN1 PTMA CLEC2L MYO18A LAPTM5 C6orf62 SLX4IP DNMT3A ZMIZ1 ADORA2A CCDC69 BCL11A GPR132 CPT1A LARP1 PSMA6 SMIM3 EEF1A1 SH3BGRL3 CXXC5 CLK1 MIDN EMP3 MBP ORAI2 FURIN USP4 H3C15 SP3 GATAD2A PRSS8 JARID2 IRF2BP2 STK10 FKBP5 PBX3 MGLL HOXA10 HOXA9

Column: 13046_2022_2428_MOESM4_ESM.xlsx-Super_enhancers_in_AML4-OVERLAP_GENES
Caption: analysis in 11 AML samples (Table 1 and Supplementary Table 1). In this study NB**4**  Additional file 4: Supplementary Table 4. Super-enhancers identified in each of the 11 AML samples
Genes (387): SLC7A5 FCHSD2 ACTG1 BCLAF1 NFIX RREB1 ZDHHC7 UBE2R2 TSC22D2 SLC9A1 RRP12 FOXP1 HIVEP1 NTSR1 RPN1 MYADM EFHD2 RAC2 SLC16A3 RHD MAP2K3 MYO1F CHST15 ATP2A3 LPCAT1 ZNF710 TPM4 FURIN PRKCD FNDC3B SMAD3 OAZ1 PGS1 KIAA0930 ZFAND5 PPTC7 GRAMD1A DOT1L MXI1 SEMA6B NFAM1 LPIN2 MARCKSL1 KLF9 HPCAL1 AXIN1 FOXK1 TTC34 KLF6 IL6R DUSP2 FBXL5 CFLAR GLIPR2 KDM2A TGIF1 SPI1 ACTB RASA4B NFIL3 BCOR SNX10 EMID1 ST3GAL2 SLC44A2 ESYT2 R3HDM4 TBCD MYO1G GFI1 RIN3 RBM38 ITGAX CKAP4 CLK1 MAN2A2 HSPA8 KLF2 SH2B3 STOM CYTIP RUNX2 PLXND1 CHST11 IFNGR2 GPR132 GFI1B LBR PPP1R15A SPTBN1 C6orf62 SEMA4D DAD1 EPS15L1 ABHD2 UBTF MACROH2A1 PTK2B SIN3A NR4A2 TGM3 IL10RA CTSB CAPRIN1 LYST CCND3 SP3 NR3C1 AP1M1 FOXO3 PTPRE MEF2D PRKCZ SLC9A8 RNF220 METRNL PTP4A2 FGD3 RBBP6 CMIP SLC6A6 BID RBX1 BAZ1A MGAT1 PIM1 FBRS ARHGEF2 EPB41 GATAD2A NADK TBC1D2B SQSTM1 CCDC88C KLF10 SLC2A3 FMNL1 TK2 TOB2 IGF2BP2 PPP1R9B VASP NFKB2 ATXN2L AGO4 PREX1 FUT4 CDKN2C ZFP36L1 ATG16L2 ELL NPRL3 RHOF TBC1D14 FRAT1 BCL2A1 GYPC NFE2 ANP32A ZC3H7A CEACAM3 RASA3 SERTAD2 MEGF6 RAI1 JOSD1 LMO2 UBXN11 ZNF267 CLK3 CAP1 ANP32B BICD2 TRIB1 PGAM1 BRI3 TTYH3 TMSB4X TLE3 GRB2 INPPL1 MGRN1 HDGF PPM1F FHL3 FAM117A PSAP NFATC1 PER1 GRK6 TNRC18 EEF1A1 UBE2H USP3 BSG CD58 LRRFIP1 MACF1 LASP1 DNMT3A OSBPL5 CAT ATXN7L3 SMAP2 SLC4A1 NACC2 ST3GAL1 FAM107B ZNF217 MNT ACP5 CDC42EP3 HSH2D SP1 LARP1 CXCR4 BICRA BCL11B IFNGR1 PSTPIP1 CXXC5 PACSIN2 SEC14L1 PLEKHO2 UBE2I CYTH4 ADAP1 CYTH1 ETS2 NSD3 FBRSL1 ARID3A SSH2 INPP5D TIMP2 ADCY7 PEBP4 HIVEP3 SSBP3 PLB1 COTL1 PTPN6 TOM1 PXK S100A11 XBP1 RNF19B EXD3 CHID1 PRKCH ADGRE5 LCP2 OGDH PTMA STK10 ECE1 RUNX1 RBM39 YY1 ZBED4 GPBP1 ARID1A BANP METTL21A BCL6 NCOR2 CCDC69 DNAJB12 KLF13 SLC45A4 MAP3K8 RASSF5 CCDC12 PLA2G6 STAG1 RNF213 P2RY2 ENSA YWHAZ PTPRJ ZCCHC2 CD300LB CBFA2T3 RPTOR GNAI2 CHKA GPR35 LITAF KCNAB2 PKM ZNF687 CREB1 KCNN4 NEDD9 WBP1L SH3TC1 TCF3 ZC3H4 RCOR1 GPCPD1 AP5B1 PRMT2IP INPP5A DENND4A HDAC7 DNAJB1 DENND3 HDAC4 PARVG IQSEC1 ZNF746 DENND5A LAT2 FFAR2 GATD3 HIVEP2 NUP210 MYO18A ARID5A GSE1 OXSR1 FGFR3 DNM2 TNFAIP8 HNRNPF TALDO1 PNRC1 NAGK SLC25A37 MICALL2 SKIDA1 HIP1 FLI1 CELF2 SLC22A4 ARAP1 PABPC1 IRF2BP2 TNK2 FNBP1 MAD1L1 SH3BP2 NFX1 DUSP1 UIMC1 SORCS2 PSD4 RHOG PEX10 MDM4 SRGN LSP1 TREML2 DYRK1A MYO9B HCK NT5C2 HNRNPU DHRS7B PIK3R5 NFKBIA RASSF2 ARIH1 ZC3HAV1 SATB1 IKZF1 CD82 ATOSB PTPN7 TKT ELF1 STK35 MBP PTP4A1 PTGES3 CNOT6L RHPN1 CDC42SE2 IRF2 SMIM3 KDM6B CPT1A ZMIZ1 RCSD1 XPO6 LIMK2 RILPL2

Column: 13046_2022_2428_MOESM4_ESM.xlsx-Super_enhancers_in_AML4-CLOSEST_GENE
Caption: analysis in 11 AML samples (Table 1 and Supplementary Table 1). In this study NB**4**  Additional file 4: Supplementary Table 4. Super-enhancers identified in each of the 11 AML samples
Genes (656): METRNL CHKA SLC25A39 ZNF687 IRF2BP2 GATAD2A ACP5 LPCAT1 TNNT3 PPM1M KLF10 SMAP2 MYO1F GIGYF1 TACC3 FKBP2 STK10 PLEC ZC3H4 ZC3HAV1 SGMS1 FGR SLC19A1 PGS1 GPBP1 CDHR2 PIK3CD RBX1 SLC22A4 RELT B3GNT8 IGF2BP2 PTGES3 RAC2 CCIN AXIN1 TMBIM1 CDKN2C EFHD2 CROCC SLC49A3 MYO9B SH3BP2 PSAP EPB41 ZCCHC2 ULK1 P2RX1 GNAS ACTB ZNF787 CSK CYTH1 IL6R MEF2D ZNF784 CAPZA1 FTH1 SATB1 RCOR1 CLK3 INPP5D CREB1 ELL AKNA CTSD TCF3 NPRL3 GRAMD4 BAZ1A MFN2 ZBTB7A SH3TC1 SASH3 CDC42SE1 STK40 LFNG ZDHHC7 ANPEP RCSD1 SHISA5 KLF13 GSE1 SH3BGRL3 PER1 AGO4 DOT1L ADORA2A CALM1 GPR132 ATOSB HSH2D DDIT4 RUNX1 TTYH3 CDK6 TNK2 JAML IFI30 PXK MPEG1 MXD1 STAG2 RETREG2 AZIN1 PYGM TOB1 SUN2 MNT UBALD2 BCL6 SKI ARID3A SRGN FAM117A GFI1B SH3BP5L SSBP3 TRIB1 IL16 PRKCD CRIP1 TNFAIP2 STOM PTP4A1 AP5B1 IL12RB1 GATD3 FRAT1 PTPRE TGIF1 MTSS2 SLC25A37 ENSA PSD4 P2RY2 CD300A RUNX2 SCAF1 PEX10 DIAPH1 KLF6 LYL1 RAB5IF HOXB2 DARS1 PTPRJ FOXO3 STAG1 FBRS NR1D1 MPO HNRNPF FGFR3 CALM3 CCND3 SERTAD2 SH2D3C DUSP2 ARAP1 MAPK13 PIM3 SLC6A6 DENND5A IRF2BPL LSP1 OAZ1 CNOT6L MORN3 DUSP7 ZNF429 SARAF ARHGAP30 PLB1 FNBP1 ADGRG3 H2AC18 CXCR4 FHL3 HIVEP3 AMDHD2 BICRA ZNF750 SELPLG TNRC18 RNF135 PPTC7 ECE1 EEF1A1 TBC1D22A XCR1 CASTOR1 H2AC19 PRMT2IP NR4A2 ELF2 LMO2 FMNL1 TMEM127 SLC25A45 ANP32B TMEM184A UBE2I ACTG1 ZFP36 DPEP2 MGRN1 ATP2A3 SHKBP1 PLA2G6 BCOR DHRS7B TMSB4X ESYT2 S100A11 GRK6 MARCKSL1 ORAI2 TREML2 NUP210 PNRC1 POLR2E UCP3 PPCDC PSTPIP1 TALDO1 BRD4 SOCS3 PIK3R5 CHST15 ITGB2 HSPBAP1 SPI1 CHST11 MAP3K8 MYH9 TNFAIP8 MAGIX TOLLIP NUDT4B SLC25A19 CBFA2T3 STK11 HNRNPA2B1 BCL3 TAGLN2 TMEM230 SEMA4A PPP1R15A SEMA4D CPEB2 TSC22D2 RASSF2 SP1 DUSP1 FBXL5 NFKB2 DNAJB1 ARMC7 LCP2 CEACAM3 TBC1D2B OXSR1 MGAT1 SLC16A3 ATXN2L ZC3H12A PLAUR MAD1L1 SQSTM1 MACF1 UBTF EHBP1L1 ZMIZ1 LITAF FNDC3B APOLD1 CLCF1 ST3GAL1 NFE2 IFNGR1 ZNF316 DENND4B LAPTM5 NRARP COTL1 RXRA HMGA1 CAPG RASSF5 BANP CLDN15 PVALEF CXXC5 SH3BP1 HNRNPU SH2B3 CLK1 ITGAX LYST BSG ASPRV1 GPR146 HOXA7 ANKRD9 INF2 ARID1A ALDH3B1 LONRF1 TNFRSF14 TNFRSF1A NFKBIA PREX1 NFIL3 AP5Z1 FRAT2 KLF2 TTC34 NUP50 MDM4 ITGA5 IKZF1 FGFRL1 FBRSL1 MICALL2 CUX1 PABPC1 KDM2A ZFP36L1 ZNF846 SSH2 SIN3A FKBP5 DENND3 ADCY7 HDGF HEXIM1 ADAP1 UBE2R2 ZC3H3 CEBPA AGTRAP HCST NEDD9 TSPO BACC1 BCLAF1 PRSS57 SP3 ARRDC2 CMIP P4HB HDAC7 BCL11B NAGK NT5C2 ABHD2 INPP5A CTDSP1 RNF220 RNF19B EYA3 C10orf105 NTSR1 NINJ2 PPP2R5B BTG2 H2AC20 GYPC RIC8A IFITM3 IRF2 CARS2 CAP1 NCF1 FLNA CEBPB LRRC41 THEMIS2 HIVEP2 PRDM16 TKT TLR2 CTSZ ARIH1 PACSIN2 TPM4 ETS2 GAPDH JOSD1 TEKTIP1 PTP4A2 EXD3 PRAM1 TANGO2 BRI3 SREBF1 PTPN6 PISD C11orf21 PRKD2 SUSD2 CIMAP1B ZNF267 CORO1A BID IRF1 MXI1 SLC9A8 MYO18A METTL2B RNF213 MIDN UBE2D3 TBCC ADGRE5 ITPRIP SKIDA1 RASA4B PARVG LBR NAMPT NFATC1 DYRK1A VASP MYADM SPEN RIN3 IL17C VPS37B RASA4 SNX20 PGD TOM1 OSBPL5 SLC7A5 GPCPD1 MAP2K3 DAD1 SLC44A2 FCHSD2 CLN3 EMP3 ADAM8 PHF12 RPS6KA1 KDM6B CDC42EP3 ATXN7L3 ST3GAL2 SLC35H1 TRABD LASP1 IL32 WBP1L UBAC1 DEDD2 CYTIP TPGS1 PDLIM7 PEX11G NFIX HCK LRRFIP1 NR4A3 ANKRD11 CELF2 FAAP20 XBP1 TEF B2M HLX RBBP6 KIAA0930 PILRA SEMA6B RHOG FSCN1 HSPA8 GFI1 NFAM1 CARD19 ZYX ARID2 STK35 BAHCC1 BCL9L XPO6 HOMER3 CPT1A FURIN RBM39 TRAPPC3 ZC3H7A TIMP2 EGLN2 CSGALNACT2 SMIM5 DENND4A EAPP ZFAND5 SPTBN1 ZBED4 MAP3K6 TLCD2 PRX LIMK2 RHBDF2 AP2A1 SMIM3 CCDC88C CD7 SAFB YY1 SEC14L1 CAT USP3 UNC13D IL4I1 NACC2 RASA3 ELF1 ACTN4 ARHGAP1 NCOR2 FAM78A MACROH2A1 KCNAB2 MBP SMAD3 IL10RA MAPKAPK3 ZDHHC19 CD300LB PNKD SLC9A1 TRIM8 PTPN7 AP1M1 PIK3IP1 FOSB GMFG TOB2 IGLL5 HIVEP1 ZNF746 UBE2H TGM3 FUZ JARID2 RALGDS BICD2 CFLAR USP4 CCDC69 PLEKHO2 MYO1G CHMP2A METTL21A TXNIP KLHL21 R3HDM4 OTUD5 TLE3 KLF9 TCIRG1 BTBD19 LAT2 INTS6 ARHGEF2 RARA ANP32A PPP1R9B NR3C1 TK2 CYTH4 SNX10 NSD3 ANKRD13D NEK6 CDC42SE2 ZBTB7B PLXND1 MBD6 BCL2A1 CAPRIN1 PCBP1 CKAP4 EMID1 ZNF217 NDUFAF3 SLC45A4 SLCO4A1 HPCAL1 CTSB PLXNB2 ZFP36L2 EPS15L1 GPSM1 LGMN RREB1 SH3GL1 CIC GRAMD1A IER2 MAN2A2 PPM1F UIMC1 YWHAZ IQSEC1 TBC1D14 PIM1 PTMA NFX1 CHID1 GPR35 GNAI2 C6orf62 KMT2D SCARB1 ARID5A ATG16L2 SLC2A3 RILPL2 FOXP1 NADK CCDC12 FTL FFAR2 LARP1 PGAM1 GUCD1 CCDC88B RBM38 RHD FUT4 ACTN1 SLC4A1 INPPL1 KCNN4 RHPN1 RAI1 ISG20 PPIF RHOF IFNGR2 OGDH PKM EGR3 EED CD82 ATF4 CEP295NL CCDC57 COPG1 FAM107B

Column: 13046_2022_2428_MOESM4_ESM.xlsx-Super_enhancers_in_AML5-OVERLAP_GENES
Caption: analysis in 11 AML samples (Table 1 and Supplementary Table 1). In this study NB**4**  Additional file 4: Supplementary Table 4. Super-enhancers identified in each of the 11 AML samples
Genes (193): HDC NBN GYPC TLE4 HSH2D IRF2 PTPRE PSMA6 MAP3K8 ST3GAL1 ZFYVE28 ANP32A MDM4 ZMYND8 TK2 MACF1 HDAC4 STK4 ZNF445 UBASH3B ZFP36L2 SOX4 PLEKHA2 ZNRF1 ANP32B HIVEP3 MYLK4 LRRC28 CACNA1A INPP5D FAM53B KLF6 TRABD CHST11 RIN3 RUNX2 FUT4 ELF1 KDM5B LDLRAD4 FOXK2 MEX3C SASH3 HNRNPUL1 ARHGEF7 DYRK1A XYLT1 ARID1A E2F3 PDIK1L PDE4A PTMA ABHD2 TBC1D2B TMIGD3 ABCG1 NECTIN1 CD82 CDK6 LPIN2 BANP B4GALT6 SLC14A2 PLXND1 TAGLN2 DHRS7B RNF220 DUSP10 ZFP36L1 PIWIL4 PPP6R1 MIDN SCUBE1 SPTBN1 CABLES1 TNFAIP8 MYB TOX2 CYTIP LARP1 CHSY1 CD58 WRNIP1 DAD1 FMNL1 ATP2C1 B3GNT7 RHBDF2 RUNX1 MBOAT1 ETV6 ADGRG3 PTGER2 ALCAM PDE4B MEF2D UBE2J1 NFE2 LSM4 JDP2 ADGRE5 TRIM14 ATP8B4 GNAQ BCR FOXP1 BAZ1A ERG ERGIC1 ABHD17B PRKCH UMODL1 SRGN HK2 EPS15L1 NUP98 ARHGAP25 LIMK2 ARID5B VMP1 B2M LAT2 AKAP13 GFI1B RPL21 CNST RIPOR2 COTL1 MTIF3 VPS13D PLEKHA5 LHFPL2 AKNA SMAP2 CACNA1C ZNF827 ARHGDIB RAC2 BAHCC1 CMIP MSL2 CCDC57 MSI2 CIC SMYD3 GRK2 QSOX2 OSM ZBTB16 HIVEP2 TEC ACSF3 CHN2 IGLL1 ST8SIA4 PNRC1 SGIP1 LRRFIP1 RAB27A SUSD6 RAI1 SLC37A1 CD69 FAM117A WIPF1 TTC7A CELF2 MGAT3 MCTP2 PTGER4 GPR65 RREB1 ST3GAL2 SERINC5 ICAM2 NCK2 MGLL KDM6B DNAJB6 ZBTB7A MBP TPM4 INPP5A ITGA4 TNRC18 ACTN4 MYO18B PTP4A1 ZC3H4 SORL1 PROM1 IRF2BP2 ZC3HAV1

Column: 13046_2022_2428_MOESM4_ESM.xlsx-Super_enhancers_in_AML5-CLOSEST_GENE
Caption: analysis in 11 AML samples (Table 1 and Supplementary Table 1). In this study NB**4**  Additional file 4: Supplementary Table 4. Super-enhancers identified in each of the 11 AML samples
Genes (250): ABHD2 NFKBIA SMYD3 ANP32A MEF2D GNAQ ARHGAP25 HK2 ZDHHC19 FOXP1 RAB27A LYL1 RREB1 DUSP2 ADGRE5 NCK2 WDR45B ARHGEF7 CNST EVI2B ERG KDM6B HIVEP2 ABCG1 ALCAM HIVEP1 STX10 INPP5D LRRFIP1 FMNL1 RGL4 FAM9C ARID1A ANP32B METTL2B PPCDC IRF2 RUNX2 CISH ST3GAL1 RHBDF2 KRAS GNA15 TNRC18 ACSF3 MTIF3 MSL2 LDLRAD4 RIPOR2 AP3M2 SPRING1 PTMA ELF2 SLC14A2 BCOR DYNLT5 PDIK1L USPL1 TBCC LARP1 RAI1 PDE4A SRSF5 ZC3H4 ABHD17B CSNK1D PPP6R1 ULK4 ATP8B4 ZBTB7A JDP2 ST8SIA4 DNAJC5B SOX4 THEMIS2 EPS15L1 FUT4 ICAM2 MXD4 MEX3C ZNF217 LONRF1 MAP3K8 TNFAIP8 WIPF1 ZMYND8 ELF1 ETV6 DRC7 TBC1D2B APOLD1 IRF2BP2 RUNX1 E2F3 GPR65 PCBP1 ITGA4 CDK6 ZFP36L1 SPEN PROC SRGN DNAJB6 AKAP8 CUX1 PTGER4 DHRS7B TEF LSM4 ZBTB16 NBN PWWP2B PDCD6IP OSM PLEKHA5 BCR MIDN B3GNT7 LAT2 CCND2 CCDC97 B4GALT6 MBOAT1 PSMA6 LDHD FCHSD2 ZC3HAV1 HIVEP3 BAZ1A GLDC GRAMD4 MCTP2 PIWIL4 PGAP2 CDT1 HSH2D TPM4 CCDC57 NECTIN1 DAD1 SUCNR1 ADORA2A SORL1 TK2 CABLES1 CHSY1 KLF6 ADORA3 B2M AKNA EYA1 SERINC5 MYLK4 PALM2AKAP2 GSE1 NFE2 IRF1 CD82 PNRC1 CELF2 TRABD MGLL DYRK1A ST3GAL2 PRSS2 UBASH3B MGAT3 TMEM129 CYTIP FAM117A C1orf174 ARID5B DUSP10 HTRA4 UGT2B28 RIN3 GYPC CROCC CRTAM STK4 UBE2J1 KDM5B PLXND1 LIMK2 MYB COTL1 FAM133B JPH2 WRNIP1 ZFP36 RHOF PTPRE IGLL1 ERGIC1 INTS1 TRIM14 IFITM3 RXRA SPTBN1 ZNF445 ZNF827 HDC ZFP36L2 GFI1B EGFL7 TEC XYLT1 EPS8L3 LGMN INHBA XBP1 CXCR4 SLC37A1 IER2 CALM1 MACF1 ATP2C1 RAC2 PTP4A1 MDM4 ARHGAP1 ARHGDIB PTGER2 TLE4 FAM78A MYO18B ANKRD13D AZIN1 PDE4B COL14A1 SASH3 CRYGS ORAI2 QSOX2 MCFD2 TTLL12 CIC SMAP2 JARID2 ACTN4 RNF220 MBP BANP PROM1 PRSS1 SLC39A10 CHST11 CD69 TAGLN2 INPP5A
